Paper: PMC6534062
Source: Rummagene, which extracts columns of genes from supplementary tables. Genes are given as human symbols even where the study used another organism, and not in the table's order.

Column: fgene-10-00448.nxml--Gene; Table_1.DOCX-1-Gene
Caption: considering genetic heterogeneity in gender, the analysis identified 24 genes significantly associated with CPD (**Table 3**)  Summary of ND-associated genes by HWU methodCHRNA6CHRNB3CHRNA7CHRNB2ART1CHRNA1CHRNA9CHRNECHRNB4MINK1CHRNA2CHRNA5CHRNA3PTK2BCHRNA4IREB2CYP2B6LOC123688CHRNGFGF11CHRNDPSMA4CYP2A6CHRNB1ZBTB4NUP98
Genes (25): CHRNB2, CHRNG, CHRNE, CYP2B6, CHRNA3, IREB2, PSMA4, CHRND, CHRNB3, CHRNA1, CHRNB1, CHRNA2, CYP2A6, PTK2B, FGF11, ART1, CHRNA4, CHRNA6, MINK1, ZBTB4, CHRNA5, CHRNA7, NUP98, CHRNB4, CHRNA9
